Paper: PMC5601731
Source: Rummagene, which extracts columns of genes from supplementary tables. Genes are given as human symbols even where the study used another organism, and not in the table's order.

Column: oncotarget-08-59268-s005.docx-0-Gene_symbol
Caption: [47]. The genes were selected based on our literature review and the following criteria (**Supplementary Table 4**)
Genes (53): AKT1 AKT2 AKT3 ARID1A ARID1B ARID2 ASCL4 ATM BRAF CDKN2A COBL CREBBP CTNNB1 CUL3 EGFR EP300 EPHA7 ERBB2 ERBB3 FGFR1 FGFR2 FGFR3 FOXP2 HRAS KEAP1 KMT2A KMT2D KRAS MAP2K1 MET MGA NF1 NFE2L2 NOTCH1 NOTCH2 NRAS PIK3CA PTEN RASA1 RB1 RBM10 RIT1 SETD2 SLIT2 SMAD4 SMARCA4 SOX2 STK11 TP53 TP63 TSC1 TSC2 U2AF1

Column: oncotarget-08-59268.nxml--Gene
Caption: Peri.B plasma, and individual tumors released more than one type of ctDNA mutation (Table **1**)  Allele fractions of circulating tumor DNA detected in the samplesTP53EGFRHRASEP300COBLATMKMT2DMETKRASSETD2PIK3CAMGACREBBPKEAP1RB1TP63NOTCH1NF1NRASARID2NFE2L2
Genes (21): ARID2 ATM COBL CREBBP EGFR EP300 HRAS KEAP1 KMT2D KRAS MET MGA NF1 NFE2L2 NOTCH1 NRAS PIK3CA RB1 SETD2 TP53 TP63
